Source: Rummagene, which extracts columns of genes from supplementary tables. Genes are given as human symbols even where the study used another organism, and not in the table's order.

Genes (937): ANKRD17, RYR3, GFRA1, PDS5B, TULP4, RNF125, LHX9, DDX3X, DNAJC15, NEUROD1, GNB1, SVIP, KATNIP, STARD8, TBC1D14, TMCC1, PRELID3B, SESN3, GID4, CLCC1, CAV3, NR1D2, SMARCA1, PIK3C2A, FAT3, SELENOT, ZMYM2, APLP2, ZEB1, PPP2R2A, TSC22D1, CCNJ, DPP10, KDM6B, ANKRD44, DMBX1, ZNF507, PDE9A, MCL1, OGT, LRRFIP2, LMO3, PIK3CB, CTTNBP2, HDAC9, PRR3, GSE1, LARP4B, ITPRIPL2, PURB, SULT4A1, UBR7, RALBP1, SLC6A11, CBLB, C8orf44-SGK3, CREBZF, STAMBP, BRD4, ANKS1A, HAPSTR1, UBN2, ROBO2, DSTYK, ABI2, CPEB1, N4BP1, ZIC1, CUL4B, ZKSCAN8, GAB1, PCDH18, SLITRK2, MTX3, PTGS2, SLC4A4, TMEM65, PRKAA1, BTAF1, NDFIP1, IFFO2, SOWAHA, IKZF2, OTUD4, KCTD12, ADAMTS10, MEPCE, PEDS1, BCL9L, MED13, CAMSAP2, FLRT2, RUNX1, SV2C, SNTB2, HNRNPF, ARRDC3, MEGF9, ARHGAP18, KPNA1, UBR3, TGFA, SETD3, LMNB1, MICAL2, SGK3, MITF, POLH, BEAN1, SLC39A10, JAK2, SYNCRIP, STOX2, PIKFYVE, FBXW11, KPNA3, TNRC6B, NR5A2, COX7C, HAS2, PHACTR2, RNF111, UGGT1, TBC1D12, ZNF366, RASA1, TSPAN12, MAP3K9, ARID4B, HSPE1-MOB4, HNRNPU, PLPPR5, ZNF654, KLF7, SLC12A2, LRCH2, PPP2R5E, RNF38, NYAP2, PRKCE, SEL1L, SOCS2, AFDN, EBF2, METTL24, LIFR, CDS2, MBTPS2, MRTFB, DERL2, CNOT1, UBE2F, BBX, PURA, MYO1E, FRYL, PTCHD1, NR6A1, KIF5B, SOCS7, LSM14B, STRN, TFAP4, PNRC1, KIF2A, TNIK, ETV5, TRPV3, QKI, MAML3, FEM1B, KCND3, PHLDA1, CNTN5, USP47, TGFBR1, C17orf75, ZNF217, ADCY6, SLC5A3, FBXO30, NAP1L1, CXXC5, LCOR, APPBP2, ZFHX3, MBNL2, RHOT1, CEBPA, HEY2, ZNF207, KCNA5, XPR1, USP38, DNAJC16, PSD3, OSBPL1A, ZBTB41, NAA25, GRSF1, GRIN2A, GCLC, RNF139, PRRC2C, ELN, MEX3B, GCLM, SMARCA4, SHANK2, RAC1, ZFP36L2, XKR6, ZCCHC9, MORC3, DNAJC2, SIK2, CTCF, STX7, AP3S1, ATP1B2, EED, EFNA5, ADAMTS3, BEGAIN, KCNN3, RANBP1, MEF2D, FAXC, CHRM3, HIVEP3, PITPNB, PAK3, VLDLR, COL12A1, BRSK2, ANKRD28, GET4, AEBP2, IPO7, MAGI2, HNRNPAB, ROCK1, PSPC1, PAX8, FAM76B, TRIM24, CACNB2, TIMM8A, CDH8, RANBP6, ANKRD50, ADAM19, ATP2B2, SPRED1, NETO2, USP9X, NHLRC2, DLGAP3, SCN2A, PLCB1, MXD1, PDE4D, SASH1, MTMR12, AFF4, LONRF2, ITGA3, NEXMIF, BCL11B, SLC45A3, MGRN1, CHIC2, TERF2, LANCL3, GCC2, SUMO3, HGF, VTI1A, FBXW7, BBC3, STK38L, RALGPS1, RASGRF1, REL, HNRNPA3, RAP2C, ERLIN2, TNRC6A, CHD2, DMXL2, SMAP1, CDH11, SMARCD1, CREB1, TET2, USP46, ESCO1, AGAP1, PTPN9, NSD3, DOCK3, MAGI1, ARID2, ATG4D, SORCS3, DAG1, TENM3, ZNF385B, ZC3H6, RAP2B, EBF1, PDLIM2, PBRM1, WEE1, SEC62, TMEM161B, ETV1, PCSK5, MMP15, C11orf87, SRSF10, ZC3H12C, RGMA, KAT7, GLCCI1, JPH1, SOX11, UBE2D3, SCN1A, MRGBP, NKRF, ZNF770, BLOC1S5, GABRB2, SPATA2, SFPQ, CHD1, PUM2, ZSWIM6, STMN1, UBE2V1, NAV3, VHL, SGIP1, HEG1, NEGR1, ZNF618, STIM2, MORN4, KLF2, MAPK1, FRS2, MTSS2, ANKRD52, IPO8, ASPNAT, DYRK2, GALNT1, XRRA1, DOT1L, TEAD3, PALS1, DCUN1D3, DNAAF9, RIN2, TSHZ2, TRIM71, APPL1, LONRF1, BCLAF3, ZBED4, SCAMP1, TNPO1, SMIM14, RAB5A, IDH2, KIT, ACVR2B, SALL1, MAPK6, DIP2B, CERS2, ZFHX4, MYCN, NANOS1, ZC3H11A, ERBIN, CDH5, PAX5, CGGBP1, EZH2, TGIF2, PBX3, STAG2, SLC19A2, SRGAP1, PTPN5, PHF3, RASD2, NACC1, ARFGEF3, RBBP7, ETNK1, SRPK2, SLC33A1, MTMR2, CMIP, ATXN1L, ASH1L, RIMBP2, RAP1A, PANK1, GDE1, ELFN2, SACM1L, KITLG, GMPS, LARP1, ATP2C1, NOG, CERS6, WSB2, BRPF1, PRRX1, MOB4, MSI1, SLC23A2, ATRX, PCDH10, ADCYAP1, SKOR1, FAM78A, NID2, TRIM44, TIAM2, TENT5A, VPS35, MGAT5, MCF2L, ZC2HC1A, UCK2, PAPPA2, FAM199X, ELOC, SAP30L, TOP1, ADAMTSL3, DUSP1, ARID5B, DIP2C, NOVA1, MYRIP, CDYL, CUL3, NR2F2, LRATD2, RAP1B, FST, TBX18, PTPN4, ANGPTL2, CILK1, NR4A3, RAB30, EXOC5, FZD4, SH2B3, CDC42EP3, SLC35A3, SYT11, CELF2, ANXA2, KRT222, RAB11FIP1, MED14, ADAMTS17, BICRA, ST18, BNC2, KCMF1, MEF2A, AGFG1, KMT5B, CEP350, THOC2, FOS, LRCH1, DIPK2A, ZNF638, OTUD3, CCDC68, COTL1, CLDN11, TSPAN5, TSHZ3, ATF7IP, GK5, STAU2, SIM1, DGCR2, TMEM170B, ASAP1, KDM6A, THRB, KDM5A, EYA1, NFIB, ZBTB34, KLF6, XYLT1, SLC1A1, TANC1, C10orf88, TRIO, ITGA8, IPO5, NUFIP2, HSPA13, PCDH8, CLCN3, COL10A1, NEK7, ZBTB20, TMEM132D, FOXO1, STC1, DACT3, WNK3, SPRY3, FBXL3, C6orf62, FA2H, ZNRF2, FLI1, SGK1, CDK8, VCAN, PMM2, CDK5R1, TMEM68, FIGN, TMEM178B, LHX1, SINHCAF, KPNA2, BMAL2, TDG, ITGB8, EIF4G2, ARHGEF39, STAT6, TIA1, GOLGA4, PTCH1, DMRTA1, KDM3A, FOXP1, SIX4, KDM3B, KIN, FAM222B, REV1, ARHGEF3, RAB15, TCF4, DMD, SSX2IP, FMR1, RBM25, TTYH3, TNKS2, GLI2, USP6NL, TRIB1, RAB4A, PRICKLE1, TGFBR3, AXIN2, KCNK12, CALML4, UBE2W, CDK18, PHF6, ZNF827, MGAT4A, BAZ2B, BICD2, FAM222A, IGF2R, ZBTB21, JDP2, NPTX1, DDHD1, FAT4, CARNMT1, ASIC1, MSI2, PIEZO1, ZNF532, FKBP7, PLXNA2, TRERF1, CHST11, ADCY5, KHDRBS2, MFSD6, MSX1, PACRG, ANTXR2, PCDH20, AJAP1, GLRA2, NSD1, KLF8, PEDS1-UBE2V1, KLF12, TP53INP2, GABBR2, SH3RF1, GRAMD4, NUDT11, CNTN3, NPNT, ZDHHC21, LRP12, PELO, ACVR1C, ATOSA, SGPP2, DRP2, CPEB2, LRRC4, ADAMTS5, PRKG1, SZRD1, PPTC7, STK4, LNPEP, PDE4A, STK25, TNRC18, ZFAND4, KBTBD2, PHF20L1, EMP2, CCDC170, SGMS2, UBE2D2, CASTOR2, TLK2, RAB39B, C1orf52, ABCC5, ZNF148, UNKL, SCN3B, EDEM3, SOX1, MINAR1, FILIP1L, IL13, PSD2, SNN, RCN2, MARK1, MAFK, KCNB2, SOX6, EMP1, EPHA5, FGFR3, BICC1, ATP1B1, MEIS2, KBTBD8, ZNF24, THAP1, AGO3, ANK3, RRM1, CCDC144A, ATXN1, ATAD2B, FOXF1, BCL2L11, ELL, GSK3B, HELZ, PNISR, RAB1A, CXXC4, DLG5, NLK, LRRN1, VKORC1L1, FBN2, EPB41L1, ROR1, NCOA6, RNF44, SMARCA5, HOXD4, TP53INP1, TAP1, ZBTB18, RORA, TSPAN3, NDRG4, STX6, TMF1, SLA2, GPR85, FZD6, DNMT3A, SH3PXD2A, L3MBTL3, DR1, GSR, CTBP2, NRK, C19orf73, ENY2, CAPN7, FLRT3, UBE2A, POGZ, PDE7A, CAMK2G, PKNOX1, FN1, FAM217B, APP, GDPD5, RSPO2, MAGI3, YWHAG, CPEB3, RAB3GAP2, HIPK3, NACA, DENND5B, BEND4, MLEC, SPOP, MIGA1, SYNGAP1, HAPLN1, HNRNPA0, PAG1, SLTM, CCDC85A, HTRA3, UBE2Q1, TAL1, NAA30, ENPP2, SHISA6, CTDSPL2, KCNA1, IRF2BP2, GPATCH2, THBS1, MTCL1, CRISPLD1, HYCC2, STRN3, IGIP, MAP7D1, PALM2AKAP2, SOX9, POU2F1, PIP4P2, TRAPPC8, ITCH, PLEKHG1, EFNB2, TMEM135, SYT14, RFX3, SLC20A2, YES1, ARHGAP26, AMMECR1, NACC2, ABHD17B, C3orf80, ARHGAP1, ZBTB7A, FAM168A, SSBP2, KLF3, ASXL3, ABCA1, ARAP2, BACH2, RHOQ, RIC1, SCN8A, ZNF704, BCL9, MET, TES, AKT3, PANK3, MON2, PEX7, PROK2, SURF4, TAB2, PRP4K, EPN2, PAFAH1B1, ALDH1A3, LDLRAD4, BTBD3, ERP44, LRRC1, UBE2D1, ZNF469, ASPN, ETS1, ZBTB5, FOXP4, PIK3C2B, MAP3K4, SOBP, INO80D, RGS17, PPP1R16B, H2AZ2, PLCG1, LRATD1, TENM1, IKZF4, SESTD1, ID4, PPARGC1B, POU3F1, CADM1, JAKMIP3, REV3L, ONECUT2, TET3, ZC3H12A, ADRB1, PAPOLG, SWAP70, DCBLD2, ZBTB7C, APC, TCIM, DESI2, PIP5K1C, PGRMC2, JAKMIP2, DCAF7, MYB, KAT6B, MECP2, GATA3, SOCS5, TOGARAM1, G3BP2, AFAP1, SUB1, PROX1, TM9SF3, AGPAT3, RXRB, ZDHHC20, GJA1, ENAH, EMSY, SORL1, PTBP3, FEM1C, ANKRD12, RREB1, VEZT, CABCOCO1, UNC79, ARID1A, MDM4, PPP2R2D, TRPC4, TMEM167A, JUNB, FNDC3A, TANC2, KCNH7, ZFAND3, LMTK2, DDX3Y, BZW1, MBNL1, JAZF1, GNAI3, CREBRF, SGPL1, ZNF746, PYGO1, CBFA2T2, CCNT2, PPFIA4, DLC1, UHMK1, RANBP9, ZCCHC2, ABHD17C, YLPM1, HDGFL3, NCOA2, ANKRD11, SLCO5A1, PPFIA1, IGFBP5, YAF2, DDIT4, ERBB4, TGIF1, NOL4L, TECTA, METTL8, CAMK2D, SETD5, ERO1A, ANKZF1, BAZ2A, ECE1, RALGPS2, CCNG2, FBN1, ADGRL2, MNX1, DYRK1A, ZMAT3, LONRF3
Column: 12885_2019_6468_MOESM2_ESM.xlsx-Predicted_miR-101_TargetScan-Target_gene
Caption: of HCT116 cells transfected with miR-101-3p mimics or a control PMC. A total of 48**2**  Additional file 2. Microarray data and statistical analyses

Genes (390): HNRNPAB, RANBP9, ATG12, TET2, TRERF1, PPP1CC, REEP5, COX10, EZH2, RNF152, GRIK3, ZNF792, LIN28B, ZEB2, FRMD6, MITF, SZRD1, EXTL3, DIDO1, LIFR, PHF3, PIM1, CNEP1R1, SLC38A2, KDM3B, FNDC3A, PPP4R1, FOS, RPS6KA5, TFAP4, VEGFC, RARS2, LIN7C, XIAP, ZNF654, PPP1R15B, SLC11A2, ATXN1, RAB39B, PAK3, CILK1, APP, ELAVL2, CCND1, AEBP2, NACC1, SREK1IP1, CDC42EP4, TSC22D2, DYRK2, RAMAC, AP1G1, PAFAH1B1, MMS22L, PANK1, LBR, IER5, TRIB1, MBNL2, MPPE1, DSC1, PABPC1L2A, CADM1, SAMTOR, SHMT1, VHL, CTR9, SNRNP35, CDKN1A, RUNX1, ZCCHC2, CBX4, ZNF124, ZDHHC24, CCDC125, GOLGA7, PPP2R2A, ATXN1L, NR2F6, EED, OBI1, E2F3, SLC7A2, PURB, STX16, TOR1AIP1, BICD2, LCOR, TBC1D12, SLC39A6, GRSF1, LDB1, ATG4D, SPAG1, RAB33B, DIPK1A, CBFA2T2, STYX, VEZT, FOXP4, NACA2, UBE2B, SOX9, NT5C3A, ARAP2, NUFIP2, BTRC, ARID5B, DUSP1, FKBP14, ZNF284, SMARCA5, NLK, MRGBP, TVP23C, MNX1, HNRNPF, NKX3-2, B3GALNT2, SIX4, PIK3CD, RAC1, SMN2, CTNNB1, MRPL42, RNF44, RMI1, TOR1AIP2, BCL2L11, GPR50, KIAA1586, INA, MAP3K4, SLC30A5, RPL7L1, SACM1L, CLIC4, QSER1, CCNF, NCKAP1, BEND4, C1orf52, ELAVL3, TNFAIP1, GPAM, TCIM, NR2F2, EIF4G2, CD81, SKIC3, KIF2C, SLC35F5, PRPF38B, KDM6B, KLHL23, CERS2, MKLN1, ACVR2B, XPO7, UBE2D3, RAB11FIP1, LYSMD3, EEA1, PLEKHA3, SUB1, LANCL3, PTGS2, CPS1, BLOC1S6, NAA30, BIRC5, ANKRD17, PRKAB1, PCCB, FZD6, DENND5B, SLC25A33, ZBTB7A, ZNF567, GMEB2, CD46, RAP2C, NEK7, PTGER4, GNB1, ZC3H11A, SMARCD1, RIOK2, ITGA3, GFPT2, CFTR, RAP1B, BZW1, SREBF2, MET, ZBTB21, IL20RB, RNF213, FAR1, RRM2, EYA1, POU2F1, PIP5K1C, GAN, AP1S3, ZNF490, TGIF2, CBLL2, CPEB1, ZNF350, MYCN, ALG14, RNF111, VEGFA, THRB, ABHD17C, MAP2K1, SNRNP27, MBTD1, DCBLD2, HFE, C10orf88, G3BP1, CDH5, MFSD6, MTOR, UBE2A, FBN2, WNT7A, TNPO1, PLAG1, SRF, TBX20, RHOA, CAPN2, LMNB1, MSH2, DNAJA1, N4BP1, TMED5, PEX5L, DNAJC28, INO80D, PRDM1, ZDHHC15, OTUD4, TBX18, USP36, PIK3CB, DCTD, SGPL1, AP3M1, TRMT9B, RORA, DNMT3A, KCNQ5, AFF4, LRCH2, ZNF207, MLEC, HSP90AA1, MEIS1, NOP2, KPNA2, MYO9A, TAF13, MT-CO2, NACA, LZIC, STAMBP, FGF2, TMTC3, AGO4, DICER1, PGBD4, REL, VAPA, TMEM168, USP25, TSPAN12, TENT4A, ZNF800, AKAP11, NAP1L1, ADO, FMR1, FAM217B, ARID1A, AMD1, ZNF480, UGT2A1, PLEKHA1, TMEM170B, ZFP36L2, ATP5F1B, ORAI2, PRDM16, SUZ12, CDK8, JAK2, CERK, TGOLN2, DAZAP2, KLF6, WNK1, RREB1, ZNF431, ZNF223, PDK1, AMMECR1L, RTN4, KCTD14, ATM, HOXA9, JUN, HSP90B1, STMN1, CD180, UGT2A2, HSPE1-MOB4, MBNL1, NANOGNB, TGFBR3, PPP2R5E, MKNK2, PIP4K2A, SPATA2, ZNF827, JCAD, HSPA13, HNRNPU, LEFTY1, MORC3, CARNMT1, PSPC1, DIMT1, MOB4, MCL1, CDC7, NKAP, TMEM192, PIAS1, DDX19B, CMTM6, QDPR, MTSS2, LRATD2, RBM12B, DDIT4, TGFBR2, UBN2, FBXO11, ANKFY1, PRKAA1, FRS2, NUP42, MRPL44, PIK3C2B, NXT2, RAB5A, ANKRD11, RAB8B, IPO7, BCL9, DCAF12L2, ITPRID2, ZEB1, CHAMP1, CAPZB, TSN, MAML3, ZFX, ANKDD1A, GLRX5, TGFBR1, SEPTIN11, LRRC1, NOTCH1, BTG2, KLF12, LTN1, ZNF100, KCNG3, GCLC, CDC123, FBXW7, GPR135, SPIRE1, DYNC1LI2, L2HGDH
Column: 12885_2019_6468_MOESM2_ESM.xlsx-UniqueValidated_miR-101_Targets-Target_Gene
Caption: of HCT116 cells transfected with miR-101-3p mimics or a control PMC. A total of 48**2**  Additional file 2. Microarray data and statistical analyses

Paper: PMC6925883
